Paper: PMC11699791
Source: Rummagene, which extracts columns of genes from supplementary tables. Genes are given as human symbols even where the study used another organism, and not in the table's order.

Column: 12958_2024_1330_MOESM1_ESM.xlsx-DATA-68_endometrial_receptivity-associated_genes_beREADY_algorithm_www_beready_ee_Celvia_Competence_Centre_on_Health_Technologies_Tartu_Estonia
Genes (68): NNMT ICA1L TCN1 APOD PPIP5K2 AOX1 SLC1A1 BCL6 TPM2 RIC3 HABP2 DDX52 YARS2 GBP2 PAEP ENPEP CLDN4 OLFM1 CP IDO1 ANXA4 EFNA1 SFRP4 IL15 CEBPD CAMK2D OGT ID4 SERPING1 AQP3 DEPP1 MT1H ARG2 FOXN2 GNLY DPP4 GGNBP2 TSPAN8 MAP3K5 GPX3 ARID5B G0S2 MAOA ANXA2 ACADSB ABCC3 CFD COMP PRUNE2 EDN3 DEFB1 EDNRB NDRG1 MT1G MMP7 CD55 C1R CRABP2 IGFBP1 DKK1 S100P GADD45A SPP1 DYNLT3 LEFTY1 LAMB3 C4BPA CAAP1
